Paper: PMC5722201 (part 7 of 14)
Source: Rummagene, which extracts columns of genes from supplementary tables. Genes are given as human symbols even where the study used another organism, and not in the table's order.

Column: NIHMS74480-supplement-Supplementary_Dataset_2.xlsx-S1_Gene_signatures_List-Unnamed_198; NIHMS74480-supplement-Supplementary_Dataset_3.xlsx-S1_Gene_sets_full_List-Unnamed_198
Caption: lines and their corresponding parental tissues against 159 published cancer gene-sets (Fig. 3d and **Supplementary Datasets 2**)
Genes (28): ADAM9, ATP1A1, BLM, C2, C7, CLPTM1, CPSF6, CSTF2T, ENTPD5, FOXO1, GNB1, HAVCR2, ITGAE, ITIH3, MARK2, PCDHGA7, PCK2, PRMT5, RAB4A, RHOBTB1, ST13, TESC, TIMM8B, TRAF3IP2, UQCC4, YY1AP1, ZNF791, ZYG11B

Column: NIHMS74480-supplement-Supplementary_Dataset_2.xlsx-S1_Gene_signatures_List-Unnamed_199; NIHMS74480-supplement-Supplementary_Dataset_3.xlsx-S1_Gene_sets_full_List-Unnamed_199
Caption: lines and their corresponding parental tissues against 159 published cancer gene-sets (Fig. 3d and **Supplementary Datasets 2**)
Genes (28): CBX1, CD3G, CDC20, CEPT1, CIITA, CTH, CTSD, CXCL12, DUSP12, EPRS1, H4C13, ICAM3, ITGA6, ITIH1, MAPRE1, NDUFB10, NIP7, PKD2, SLC37A4, SRRM2, STX3, SYT12, TLR2, TOB1, UFM1, ZBED1, ZBTB20, ZKSCAN1

Column: NIHMS74480-supplement-Supplementary_Dataset_2.xlsx-S1_Gene_signatures_List-Unnamed_200; NIHMS74480-supplement-Supplementary_Dataset_3.xlsx-S1_Gene_sets_full_List-Unnamed_200
Caption: lines and their corresponding parental tissues against 159 published cancer gene-sets (Fig. 3d and **Supplementary Datasets 2**)
Genes (26): AKR7A3, ANKRD1, AP1G1, BAX, CD9, CETP, CLIC4, CYP4A11, EHMT2, GCSH, HMOX2, HOXA6, JCAD, JPT1, KNTC1, MRPL46, MTA1, OR2H1, PLOD2, RCC1, RPS17, SKAP1, SMARCA4, TTC9, UGT2A3, WNT5A

Column: NIHMS74480-supplement-Supplementary_Dataset_2.xlsx-S1_Gene_signatures_List-Unnamed_201; NIHMS74480-supplement-Supplementary_Dataset_3.xlsx-S1_Gene_sets_full_List-Unnamed_201
Caption: lines and their corresponding parental tissues against 159 published cancer gene-sets (Fig. 3d and **Supplementary Datasets 2**)
Genes (27): AGL, ATP10A, BSND, CYFIP1, FGA, FXR1, GABARAPL2, GGN, HMOX1, LAGE3, LASP1, LONP2, LPA, MARCKSL1, MID1IP1, PAQR5, PCNX1, PEX7, PSMA5, RASD1, SLC26A2, SUOX, SV2B, TCF25, TIMM22, UBD, YPEL5

Column: NIHMS74480-supplement-Supplementary_Dataset_2.xlsx-S1_Gene_signatures_List-Unnamed_202; NIHMS74480-supplement-Supplementary_Dataset_3.xlsx-S1_Gene_sets_full_List-Unnamed_202
Caption: lines and their corresponding parental tissues against 159 published cancer gene-sets (Fig. 3d and **Supplementary Datasets 2**)
Genes (27): A2M, AADAC, BLMH, CLPX, COL11A1, E2F3, FGG, FHL5, GHR, IRX3, KLB, LCP1, MED23, MTAP, NOCT, PIEZO2, PSPH, RHPN2, RNASE4, SMAD7, SMG5, SPNS1, TMEFF1, TRIM6, TSHZ1, TSHZ2, ZFP91

Column: NIHMS74480-supplement-Supplementary_Dataset_2.xlsx-S1_Gene_signatures_List-Unnamed_203; NIHMS74480-supplement-Supplementary_Dataset_3.xlsx-S1_Gene_sets_full_List-Unnamed_203
Caption: lines and their corresponding parental tissues against 159 published cancer gene-sets (Fig. 3d and **Supplementary Datasets 2**)
Genes (27): ADAM9, ADH1C, AGMAT, ALDOA, ALDOC, ASPA, C1QTNF6, CTXN1, ENOPH1, ENPEP, ETV4, FGG, FSCN1, GUCY1A1, HSP90AB1, LECT2, LTF, MITF, NFKBIA, NOMO2, NOPCHAP1, NUP133, PGM1, PKMYT1, RND1, RPL35A, TIMM29

Column: NIHMS74480-supplement-Supplementary_Dataset_2.xlsx-S1_Gene_signatures_List-Unnamed_204; NIHMS74480-supplement-Supplementary_Dataset_3.xlsx-S1_Gene_sets_full_List-Unnamed_204
Caption: lines and their corresponding parental tissues against 159 published cancer gene-sets (Fig. 3d and **Supplementary Datasets 2**)
Genes (27): ADGRF4, ARB2A, ASGR2, BRD3, BTBD3, CADM1, CAPN2, CNNM3, COQ8A, CSNK2A1, ELOVL5, HERPUD1, HOXD1, LSM2, LYRM1, NEDD4L, NOP10, PAPSS1, RBM14, RIDA, SCTR, SERPINF1, SLC66A3, TANC2, TDP2, TRPC6, TSR1

Column: NIHMS74480-supplement-Supplementary_Dataset_2.xlsx-S1_Gene_signatures_List-Unnamed_205; NIHMS74480-supplement-Supplementary_Dataset_3.xlsx-S1_Gene_sets_full_List-Unnamed_205
Caption: lines and their corresponding parental tissues against 159 published cancer gene-sets (Fig. 3d and **Supplementary Datasets 2**)
Genes (28): ABCB11, ARHGAP25, AVPI1, CASP2, CCL16, CRIP2, CUL5, F10, FOXO3, GATM, H4C9, HDLBP, KIF2A, LYSMD2, MIDN, MKRN2, MMP17, MTMR11, NCOR2, PARK7, PHB2, PIEZO2, SLC16A6, TCEA2, TIMM44, TMF1, TNK2, UGT2B4

Column: NIHMS74480-supplement-Supplementary_Dataset_2.xlsx-S1_Gene_signatures_List-Unnamed_206; NIHMS74480-supplement-Supplementary_Dataset_3.xlsx-S1_Gene_sets_full_List-Unnamed_206
Caption: lines and their corresponding parental tissues against 159 published cancer gene-sets (Fig. 3d and **Supplementary Datasets 2**)
Genes (27): ADH4, ADHFE1, ANXA6, ASAP2, ATP8A2, CXCL16, DAG1, ENTPD6, F11, GNB1, KRAS, LURAP1L, MTARC1, MYO10, NR2F1, NSMAF, OAZ1, ODF2, PLCL2, PPP1R15A, PYCR1, RGS2, SDHB, SETDB1, SLCO1B3, THY1, ZIC3

Column: NIHMS74480-supplement-Supplementary_Dataset_2.xlsx-S1_Gene_signatures_List-Unnamed_207; NIHMS74480-supplement-Supplementary_Dataset_3.xlsx-S1_Gene_sets_full_List-Unnamed_207
Caption: lines and their corresponding parental tissues against 159 published cancer gene-sets (Fig. 3d and **Supplementary Datasets 2**)
Genes (27): ACSL5, BOK, C1R, C3, COL18A1, COL5A2, E2F7, GREM2, JAM3, MRPS18B, OLIG1, PATZ1, PDZRN3, PGLYRP1, PLIN2, PSMD10, PTMS, RBM12, RNASE9, SESN2, SIK3, SLIT2, SNX2, TFF2, TIMM17A, YARS2, YES1

Column: NIHMS74480-supplement-Supplementary_Dataset_2.xlsx-S1_Gene_signatures_List-Unnamed_208; NIHMS74480-supplement-Supplementary_Dataset_3.xlsx-S1_Gene_sets_full_List-Unnamed_208
Caption: lines and their corresponding parental tissues against 159 published cancer gene-sets (Fig. 3d and **Supplementary Datasets 2**)
Genes (28): ABCB4, ABCC1, AGMAT, AJUBA, AQP9, ARHGEF2, ASCL2, ASPDH, CDK4, DPH5, DYNLT3, DZIP1, EPHA3, FBN1, FGFR2, GNA11, ICAM3, LYZ, NIPSNAP1, PCOLCE2, RAB33A, RNASEH2A, RPL18, SCAMP5, SERPINB11, TRMT1L, TSPY4, ZG16

Column: NIHMS74480-supplement-Supplementary_Dataset_2.xlsx-S1_Gene_signatures_List-Unnamed_209; NIHMS74480-supplement-Supplementary_Dataset_3.xlsx-S1_Gene_sets_full_List-Unnamed_209
Caption: lines and their corresponding parental tissues against 159 published cancer gene-sets (Fig. 3d and **Supplementary Datasets 2**)
Genes (27): ABCE1, ADGRV1, AGFG1, ARHGEF26, B4GALT5, C11orf71, CDH6, CSRP2, DESI1, FBL, FOXA1, FXR1, GYS2, HERC1, HLA-DQB1, IGFBP3, ILRUN, MYLIP, OR5D14, PA2G4, PIR, PLXNB1, PRKAR2B, RAB3GAP2, RPL34, RPTOR, SLC6A12

Column: NIHMS74480-supplement-Supplementary_Dataset_2.xlsx-S1_Gene_signatures_List-Unnamed_210; NIHMS74480-supplement-Supplementary_Dataset_3.xlsx-S1_Gene_sets_full_List-Unnamed_210
Caption: lines and their corresponding parental tissues against 159 published cancer gene-sets (Fig. 3d and **Supplementary Datasets 2**)
Genes (25): AGPAT2, AZGP1, CASP9, CENPF, COMMD2, GBP1, GDF3, H4C11, HMGA1, IGF2R, ITPR3, KANK3, KRAS, LYST, MPHOSPH6, NUDT14, OTC, PKHD1, PPT1, RAI14, SERPINA3, SERPING1, SLC6A19, TK1, ZCCHC17

Column: NIHMS74480-supplement-Supplementary_Dataset_2.xlsx-S1_Gene_signatures_List-Unnamed_211; NIHMS74480-supplement-Supplementary_Dataset_3.xlsx-S1_Gene_sets_full_List-Unnamed_211
Caption: lines and their corresponding parental tissues against 159 published cancer gene-sets (Fig. 3d and **Supplementary Datasets 2**)
Genes (25): ACTR6, ALPL, ASS1, DDX49, DEFB1, HEXIM1, IER3, IMPACT, KYNU, LYPLA1, NUDT2, PARP1, PBX1, PGK1, PKN1, PROC, RB1, SATB2, SLC25A23, SLCO1B1, SRF, TLR8, TRIML2, UGP2, ZFR

Column: NIHMS74480-supplement-Supplementary_Dataset_2.xlsx-S1_Gene_signatures_List-Unnamed_212; NIHMS74480-supplement-Supplementary_Dataset_3.xlsx-S1_Gene_sets_full_List-Unnamed_212
Caption: lines and their corresponding parental tissues against 159 published cancer gene-sets (Fig. 3d and **Supplementary Datasets 2**)
Genes (26): ADGRF4, ALOXE3, ARHGAP10, BCAT1, CA5A, CCT6A, ERO1A, EVL, H2BC17, HMGN4, MDM4, MFAP3L, MLH3, MRPS23, MTTP, PDK4, PEMT, PTGER4, RHOA, SERPINA10, SRF, STK26, STMN1, SUGCT, TROAP, ZNF224

Column: NIHMS74480-supplement-Supplementary_Dataset_2.xlsx-S1_Gene_signatures_List-Unnamed_213; NIHMS74480-supplement-Supplementary_Dataset_3.xlsx-S1_Gene_sets_full_List-Unnamed_213
Caption: lines and their corresponding parental tissues against 159 published cancer gene-sets (Fig. 3d and **Supplementary Datasets 2**)
Genes (23): ABCB7, ASGR1, BET1L, CLCA1, IRF6, ITIH3, KCNA2, KNG1, MICALL2, MTCL1, NOL11, NPR1, NRG1, PPOX, PXDC1, RGL1, RNF185, SDC1, SHROOM1, SNRNP40, SOSTDC1, TM2D1, TRA

Column: NIHMS74480-supplement-Supplementary_Dataset_2.xlsx-S1_Gene_signatures_List-Unnamed_214; NIHMS74480-supplement-Supplementary_Dataset_3.xlsx-S1_Gene_sets_full_List-Unnamed_214
Caption: lines and their corresponding parental tissues against 159 published cancer gene-sets (Fig. 3d and **Supplementary Datasets 2**)
Genes (24): CHAF1A, CRP, CXCL6, DEK, DOCK10, DUS4L, DYRK2, F9, GABRA1, H3-5, HNRNPAB, IFIT1, LCP1, MAP2K7, MKI67, PCDHA13, SARDH, SSTR2, TAGLN, TM7SF2, TMCO1, TMEM132C, TRAPPC6A, YWHAG

Column: NIHMS74480-supplement-Supplementary_Dataset_2.xlsx-S1_Gene_signatures_List-Unnamed_215; NIHMS74480-supplement-Supplementary_Dataset_3.xlsx-S1_Gene_sets_full_List-Unnamed_215
Caption: lines and their corresponding parental tissues against 159 published cancer gene-sets (Fig. 3d and **Supplementary Datasets 2**)
Genes (24): ABHD17B, BPIFC, CD68, CPED1, DAD1, ERLIN1, GLS2, HSPB8, IMPA1, LRRC8C, NUP210, OSBPL1A, OTX2, PCBP2, PCLAF, PITPNM1, RDH10, RGS4, SET, SPAG17, SUPV3L1, TF, TTYH1, TWSG1

Column: NIHMS74480-supplement-Supplementary_Dataset_2.xlsx-S1_Gene_signatures_List-Unnamed_216; NIHMS74480-supplement-Supplementary_Dataset_3.xlsx-S1_Gene_sets_full_List-Unnamed_216
Caption: lines and their corresponding parental tissues against 159 published cancer gene-sets (Fig. 3d and **Supplementary Datasets 2**)
Genes (24): CASP12, CASQ2, CES3, CHST2, CP, CYCS, DBNDD1, DPM3, KNTC1, MAGIX, MCM4, MT2A, NPRL3, PAFAH2, PLEKHG3, PPID, RBM34, RTRAF, SAA4, SLC25A13, SRD5A2, SRP72, SRXN1, TRAF3

Column: NIHMS74480-supplement-Supplementary_Dataset_2.xlsx-S1_Gene_signatures_List-Unnamed_217; NIHMS74480-supplement-Supplementary_Dataset_3.xlsx-S1_Gene_sets_full_List-Unnamed_217
Caption: lines and their corresponding parental tissues against 159 published cancer gene-sets (Fig. 3d and **Supplementary Datasets 2**)
Genes (24): AK1, APOF, AQP1, ASB4, ATP13A3, CXCL2, DIDO1, GNG11, GNPDA2, H2BC11, HEBP1, KCNF1, KLHL20, LDAH, MRPS22, NDUFA11, NEU4, PDXP, PSEN2, RCN1, SFXN5, SHROOM3, SLC38A4, UBAC1

Column: NIHMS74480-supplement-Supplementary_Dataset_2.xlsx-S1_Gene_signatures_List-Unnamed_218; NIHMS74480-supplement-Supplementary_Dataset_3.xlsx-S1_Gene_sets_full_List-Unnamed_218
Caption: lines and their corresponding parental tissues against 159 published cancer gene-sets (Fig. 3d and **Supplementary Datasets 2**)
Genes (24): ALPL, ATP1B3, AXL, C4BPA, CDC7, CFHR2, CREB3L2, DCAF12, HIF1A, INHBB, KLF3, LIN28A, MRPL53, MTCL2, PHLDA3, PKD2L2, PPIC, QTRT1, RRAD, SELP, SLC17A3, TTPA, VTCN1, ZBTB18

Column: NIHMS74480-supplement-Supplementary_Dataset_2.xlsx-S1_Gene_signatures_List-Unnamed_219; NIHMS74480-supplement-Supplementary_Dataset_3.xlsx-S1_Gene_sets_full_List-Unnamed_219
Caption: lines and their corresponding parental tissues against 159 published cancer gene-sets (Fig. 3d and **Supplementary Datasets 2**)
Genes (24): ABHD4, AKR1D1, CAPN6, CDC20, GJB1, GREM1, H4C12, KIFC2, KRT23, MAT1A, MN1, MRPL13, NCAPD2, PBK, RPS3, SF3B4, SMARCA2, SMIM3, SNX30, TST, TTR, WDFY4, ZBTB9, ZNF672

Column: NIHMS74480-supplement-Supplementary_Dataset_2.xlsx-S1_Gene_signatures_List-Unnamed_220; NIHMS74480-supplement-Supplementary_Dataset_3.xlsx-S1_Gene_sets_full_List-Unnamed_220
Caption: lines and their corresponding parental tissues against 159 published cancer gene-sets (Fig. 3d and **Supplementary Datasets 2**)
Genes (23): AAK1, APOF, ARHGAP10, BHLHE40, CBR1, CERS6, CNPY3, COL16A1, CRYGA, FAM217A, FHIP1B, IL13RA2, KRT222, MAP1B, MGP, MTPN, NME5, PARP1, PCYT2, PKIA, PRAMEF8, RNF43, TUBB4B

Column: NIHMS74480-supplement-Supplementary_Dataset_2.xlsx-S1_Gene_signatures_List-Unnamed_221; NIHMS74480-supplement-Supplementary_Dataset_3.xlsx-S1_Gene_sets_full_List-Unnamed_221
Caption: lines and their corresponding parental tissues against 159 published cancer gene-sets (Fig. 3d and **Supplementary Datasets 2**)
Genes (24): ANG, ARMC6, BDH1, CDH5, DNAJC5B, FAM32A, GPLD1, HKDC1, ITGA5, LUM, MICAL1, NME2, OGFRL1, PDIA4, PEX3, RIDA, SCFD1, SLC12A2, SLC22A9, TCEA1, TMEM167B, TRA, TYR, WDR36

Column: NIHMS74480-supplement-Supplementary_Dataset_2.xlsx-S1_Gene_signatures_List-Unnamed_222; NIHMS74480-supplement-Supplementary_Dataset_3.xlsx-S1_Gene_sets_full_List-Unnamed_222
Caption: lines and their corresponding parental tissues against 159 published cancer gene-sets (Fig. 3d and **Supplementary Datasets 2**)
Genes (22): AASS, AKT3, CELF1, CNN3, CTSH, DDX5, DPH3, EPAS1, ERCC6L, GREB1, HIPK2, MAD2L1, MTHFD2, PLEKHG3, PSMB5, RAB5C, SERPINA3, SHMT2, SLC3A1, TMPO, TMPRSS7, UTP25

Column: NIHMS74480-supplement-Supplementary_Dataset_2.xlsx-S1_Gene_signatures_List-Unnamed_223; NIHMS74480-supplement-Supplementary_Dataset_3.xlsx-S1_Gene_sets_full_List-Unnamed_223
Caption: lines and their corresponding parental tissues against 159 published cancer gene-sets (Fig. 3d and **Supplementary Datasets 2**)
Genes (25): ALDH8A1, ANXA10, APOA1, ATP1A1, CCNA2, COL6A1, CPS1, EIF2S1, ERP29, GMPR, HSPA14, INSL6, MYBL2, ORM1, PADI4, PIGC, PRKAG2, PROX1, SEC61B, SLC4A3, SNW1, SPCS1, TGM2, TP53INP1, XPNPEP2

Column: NIHMS74480-supplement-Supplementary_Dataset_2.xlsx-S1_Gene_signatures_List-Unnamed_224; NIHMS74480-supplement-Supplementary_Dataset_3.xlsx-S1_Gene_sets_full_List-Unnamed_224
Caption: lines and their corresponding parental tissues against 159 published cancer gene-sets (Fig. 3d and **Supplementary Datasets 2**)
Genes (25): ABCB7, ALKBH3, ARHGEF3, CCN1, DNAJB9, EIF3A, ENTPD2, EPRS1, FAM162A, GCH1, GDF10, GOLGA7B, GSTT2, HMGB3, LCN2, MALSU1, NUCB2, PRKACG, SLC10A1, SPATA31A3, SSR1, TSHZ2, TST, WDR12, ZFP90

Column: NIHMS74480-supplement-Supplementary_Dataset_2.xlsx-S1_Gene_signatures_List-Unnamed_225; NIHMS74480-supplement-Supplementary_Dataset_3.xlsx-S1_Gene_sets_full_List-Unnamed_225
Caption: lines and their corresponding parental tissues against 159 published cancer gene-sets (Fig. 3d and **Supplementary Datasets 2**)
Genes (24): AGBL5, CBX3, CLGN, DEGS2, FSD1, HDHD2, IL10RB, MAP2K3, MAPKAPK3, MIF, NAT9, NFE2L3, NR1H4, PAM, SDHB, SERPINE1, SERTAD1, SYNGR1, TMEM156, TMEM38B, TSHZ2, TST, TTN, UTP3

Column: NIHMS74480-supplement-Supplementary_Dataset_2.xlsx-S1_Gene_signatures_List-Unnamed_226; NIHMS74480-supplement-Supplementary_Dataset_3.xlsx-S1_Gene_sets_full_List-Unnamed_226
Caption: lines and their corresponding parental tissues against 159 published cancer gene-sets (Fig. 3d and **Supplementary Datasets 2**)
Genes (23): ACACB, AGO2, C4BPB, C8orf33, CCNC, CENPF, COPS8, CPB1, FOXP1, HEY1, KAT6A, LRRFIP1, NNMT, NR2F2, PLIN3, PXK, RGS14, RIT1, SELENOP, SYT4, TOX4, WBP11, ZNF226

Column: NIHMS74480-supplement-Supplementary_Dataset_2.xlsx-S1_Gene_signatures_List-Unnamed_227; NIHMS74480-supplement-Supplementary_Dataset_3.xlsx-S1_Gene_sets_full_List-Unnamed_227
Caption: lines and their corresponding parental tissues against 159 published cancer gene-sets (Fig. 3d and **Supplementary Datasets 2**)
Genes (24): ABLIM3, ACADVL, ADAM9, ANKRD46, APLN, DLAT, ELF4, FST, GNA13, GSTA2, GSTO1, H2BC12, HJURP, NAV1, PROS1, PTPN12, RAB22A, RACGAP1, SHROOM3, SRSF9, SRXN1, SYNM, TOX, VEPH1

Column: NIHMS74480-supplement-Supplementary_Dataset_2.xlsx-S1_Gene_signatures_List-Unnamed_228; NIHMS74480-supplement-Supplementary_Dataset_3.xlsx-S1_Gene_sets_full_List-Unnamed_228
Caption: lines and their corresponding parental tissues against 159 published cancer gene-sets (Fig. 3d and **Supplementary Datasets 2**)
Genes (23): ACADS, BAG4, CD74, CDA, COL1A1, FAM3C, FRMPD1, FZD2, GID8, GLYAT, GMNN, GPD1, PCBD1, PHIP, PLK1, PRKDC, RAB35, RGN, RHOC, SRSF5, STBD1, STK26, ZBTB16

Column: NIHMS74480-supplement-Supplementary_Dataset_2.xlsx-S1_Gene_signatures_List-Unnamed_229; NIHMS74480-supplement-Supplementary_Dataset_3.xlsx-S1_Gene_sets_full_List-Unnamed_229
Caption: lines and their corresponding parental tissues against 159 published cancer gene-sets (Fig. 3d and **Supplementary Datasets 2**)
Genes (23): ABCB10, ABCB7, AS3MT, CTTNBP2NL, ETNK2, FAH, FBP1, FGD3, FKBP11, KCNMA1, MAGEH1, NLN, OAT, PCDHGC5, PPARGC1A, RIN2, RNF115, SMARCA1, SPP1, SUCO, SYCP2, TNFRSF21, WIPI1

Column: NIHMS74480-supplement-Supplementary_Dataset_2.xlsx-S1_Gene_signatures_List-Unnamed_230; NIHMS74480-supplement-Supplementary_Dataset_3.xlsx-S1_Gene_sets_full_List-Unnamed_230
Caption: lines and their corresponding parental tissues against 159 published cancer gene-sets (Fig. 3d and **Supplementary Datasets 2**)
Genes (21): AAMP, ADCY3, AHCTF1, AHCY, ALAS1, ARHGEF10, C1R, CDKN1C, CDR2L, DISP1, DOCK8, DPP7, EGR1, F13A1, GCLM, KRTAP19-7, KRTAP3-1, SPINT2, SRPK1, TBL3, TRAPPC6A

Column: NIHMS74480-supplement-Supplementary_Dataset_2.xlsx-S1_Gene_signatures_List-Unnamed_231; NIHMS74480-supplement-Supplementary_Dataset_3.xlsx-S1_Gene_sets_full_List-Unnamed_231
Caption: lines and their corresponding parental tissues against 159 published cancer gene-sets (Fig. 3d and **Supplementary Datasets 2**)
Genes (22): ABCF2, APOA1, EIF2AK1, ENO3, H1-0, HSD17B8, KDM4D, LCAT, LOXL4, LRP4, NCAPH, PPM1K, RCC2, RELN, S100A10, SERPING1, SLC35B4, SLC41A3, STX6, UBA3, ZFP36, ZNF264

Column: NIHMS74480-supplement-Supplementary_Dataset_2.xlsx-S1_Gene_signatures_List-Unnamed_232; NIHMS74480-supplement-Supplementary_Dataset_3.xlsx-S1_Gene_sets_full_List-Unnamed_232
Caption: lines and their corresponding parental tissues against 159 published cancer gene-sets (Fig. 3d and **Supplementary Datasets 2**)
Genes (21): AANAT, ATP5PO, BRD8, C11orf24, CD34, CDK4, CFH, CSPP1, DDX18, ESRP1, EWSR1, GTF2IRD2B, HLA-DQA2, HMGCR, IFIT2, MSMO1, NAT2, NBEA, SNX17, SPTLC2, SRP9

Column: NIHMS74480-supplement-Supplementary_Dataset_2.xlsx-S1_Gene_signatures_List-Unnamed_233; NIHMS74480-supplement-Supplementary_Dataset_3.xlsx-S1_Gene_sets_full_List-Unnamed_233
Caption: lines and their corresponding parental tissues against 159 published cancer gene-sets (Fig. 3d and **Supplementary Datasets 2**)
Genes (21): ABHD2, ADRA1B, AURKA, COL1A1, COL1A2, COL4A1, GOT1, GSPT2, IFI16, OSBP, OSBPL1A, PRODH, RNF144A, SCFD1, SELENOO, SELENOP, SMAD2, SOX4, TRMT1L, TTI2, WNK2

Column: NIHMS74480-supplement-Supplementary_Dataset_2.xlsx-S1_Gene_signatures_List-Unnamed_234; NIHMS74480-supplement-Supplementary_Dataset_3.xlsx-S1_Gene_sets_full_List-Unnamed_234
Caption: lines and their corresponding parental tissues against 159 published cancer gene-sets (Fig. 3d and **Supplementary Datasets 2**)
Genes (21): CACNA1H, CCN1, CERS4, DYNC1LI2, FCN3, FH, HDDC3, HMGB3, HNRNPK, JPT1, LIG3, MAGEB3, MOB3C, MYCBP2, NUAK2, PMF1, RCOR3, SELENOW, SERPINA1, SPRED1, TAF5L

Column: NIHMS74480-supplement-Supplementary_Dataset_2.xlsx-S1_Gene_signatures_List-Unnamed_235; NIHMS74480-supplement-Supplementary_Dataset_3.xlsx-S1_Gene_sets_full_List-Unnamed_235
Caption: lines and their corresponding parental tissues against 159 published cancer gene-sets (Fig. 3d and **Supplementary Datasets 2**)
Genes (21): ACAA1, BIRC6, COL19A1, CSNK2B, EXT1, F3, GOLGA2, H4C3, ITIH5, MIA3, MRPS18A, MRPS30, MSI2, MXRA5, OSBPL1A, PINK1, PRRC1, PRRC2C, SET, SLC2A2, TRAF5

Column: NIHMS74480-supplement-Supplementary_Dataset_2.xlsx-S1_Gene_signatures_List-Unnamed_236; NIHMS74480-supplement-Supplementary_Dataset_3.xlsx-S1_Gene_sets_full_List-Unnamed_236
Caption: lines and their corresponding parental tissues against 159 published cancer gene-sets (Fig. 3d and **Supplementary Datasets 2**)
Genes (20): BTRC, CYP3A43, ENTHD1, HMGCL, IL2RB, LRRC59, MAD2L1, MAN2B1, MAOB, MAP1B, MCCC2, MEGF8, NUCLEOLIN, RAB27A, RNF19B, SHFL, SNRNP25, SQLE, STAB1, ZMYND11

Column: NIHMS74480-supplement-Supplementary_Dataset_2.xlsx-S1_Gene_signatures_List-Unnamed_237; NIHMS74480-supplement-Supplementary_Dataset_3.xlsx-S1_Gene_sets_full_List-Unnamed_237
Caption: lines and their corresponding parental tissues against 159 published cancer gene-sets (Fig. 3d and **Supplementary Datasets 2**)
Genes (21): ACTR2, CASC3, CEP192, CFHR3, CSNK1A1L, CXCL14, CYP2C8, DCUN1D5, DUSP12, GAL3ST1, IDO2, IGFBP3, ITPRIP, LANCL1, NCBP2, NDRG2, NSMAF, NUP153, PHAX, RPP25, SBDS

Column: NIHMS74480-supplement-Supplementary_Dataset_2.xlsx-S1_Gene_signatures_List-Unnamed_238; NIHMS74480-supplement-Supplementary_Dataset_3.xlsx-S1_Gene_sets_full_List-Unnamed_238
Caption: lines and their corresponding parental tissues against 159 published cancer gene-sets (Fig. 3d and **Supplementary Datasets 2**)
Genes (21): AGRN, ARV1, C5, DUT, EDNRA, F13A1, GPR119, IER3, IER5, INSIG1, MAGT1, MSMO1, PARP1, PPP6R3, PRKCI, RPL28, SERPINF2, SMYD2, THY1, UROD, ZNF232

Column: NIHMS74480-supplement-Supplementary_Dataset_2.xlsx-S1_Gene_signatures_List-Unnamed_239; NIHMS74480-supplement-Supplementary_Dataset_3.xlsx-S1_Gene_sets_full_List-Unnamed_239
Caption: lines and their corresponding parental tissues against 159 published cancer gene-sets (Fig. 3d and **Supplementary Datasets 2**)
Genes (19): BUB3, CLEC3B, DCDC2, DGCR8, DOP1A, FGFRL1, FOXN1, GGPS1, GNPAT, IL33R, LRP10, NAT2, PDHA1, PPP4C, RPS16, SKAP1, SPIRE1, TRPC1, ZNF160

Column: NIHMS74480-supplement-Supplementary_Dataset_2.xlsx-S1_Gene_signatures_List-Unnamed_240; NIHMS74480-supplement-Supplementary_Dataset_3.xlsx-S1_Gene_sets_full_List-Unnamed_240
Caption: lines and their corresponding parental tissues against 159 published cancer gene-sets (Fig. 3d and **Supplementary Datasets 2**)
Genes (20): AARSD1, ABCC6, ABHD2, BBOX1, BPGM, CBLB, CPED1, CRISP3, DGAT1, LPGAT1, LSM4, PPFIBP2, PPRC1, SATB1, SERF1A, SHMT1, SLC24A4, SNRPA, TATDN1, TCF21

Column: NIHMS74480-supplement-Supplementary_Dataset_2.xlsx-S1_Gene_signatures_List-Unnamed_241; NIHMS74480-supplement-Supplementary_Dataset_3.xlsx-S1_Gene_sets_full_List-Unnamed_241
Caption: lines and their corresponding parental tissues against 159 published cancer gene-sets (Fig. 3d and **Supplementary Datasets 2**)
Genes (19): ACTR3B, AGTR2, AKR7A3, ANAPC5, CDK7, CYP2C18, CYP2D6, EIF3L, KMT2C, N4BP2L1, NEK6, PATZ1, PPCS, PTTG1IP, SULT2A1, TAGLN2, TMBIM1, TUBA1A, ZSWIM8

Column: NIHMS74480-supplement-Supplementary_Dataset_2.xlsx-S1_Gene_signatures_List-Unnamed_242; NIHMS74480-supplement-Supplementary_Dataset_3.xlsx-S1_Gene_sets_full_List-Unnamed_242
Caption: lines and their corresponding parental tissues against 159 published cancer gene-sets (Fig. 3d and **Supplementary Datasets 2**)
Genes (17): CDK4, CYP4F22, EFHD2, GHR, GLI3, INPP1, NAT10, NAT9, PLK1, RARRES2, TP53BP1, TSHB, VEZF1, VPS72, ZNF471, ZNF593, ZYX

Column: NIHMS74480-supplement-Supplementary_Dataset_2.xlsx-S1_Gene_signatures_List-Unnamed_243; NIHMS74480-supplement-Supplementary_Dataset_3.xlsx-S1_Gene_sets_full_List-Unnamed_243
Caption: lines and their corresponding parental tissues against 159 published cancer gene-sets (Fig. 3d and **Supplementary Datasets 2**)
Genes (19): ACAT1, AMD1, CENPW, CSF2RA, DMAC2L, F9, FAF2, FCHSD2, FH, HIGD1A, HMGCL, LGTN, MAN1C1, MAOB, MCM10, NHERF2, PNLIP, SEC11A, SPP2

Column: NIHMS74480-supplement-Supplementary_Dataset_2.xlsx-S1_Gene_signatures_List-Unnamed_244; NIHMS74480-supplement-Supplementary_Dataset_3.xlsx-S1_Gene_sets_full_List-Unnamed_244
Caption: lines and their corresponding parental tissues against 159 published cancer gene-sets (Fig. 3d and **Supplementary Datasets 2**)
Genes (18): ASAH2, BMPR1A, CYB5A, DCAF7, EXO1, FOXO4, GLUD1, HBA1, HSPBAP1, MAGEB2, MAGOH, MRPS33, OR10C1, PCMT1, PMPCB, POLE3, RIOK3, SLC20A1

Column: NIHMS74480-supplement-Supplementary_Dataset_2.xlsx-S1_Gene_signatures_List-Unnamed_245; NIHMS74480-supplement-Supplementary_Dataset_3.xlsx-S1_Gene_sets_full_List-Unnamed_245
Caption: lines and their corresponding parental tissues against 159 published cancer gene-sets (Fig. 3d and **Supplementary Datasets 2**)
Genes (18): ANGPTL4, DBH, DLC1, F11, F7, HDAC6, MUSTN1, ODC1, ORC2, RNF220, SAP30L, SHOX2, TBL2, TMEM82, TPX2, YY1, ZBTB46, ZNF212

Column: NIHMS74480-supplement-Supplementary_Dataset_2.xlsx-S1_Gene_signatures_List-Unnamed_246; NIHMS74480-supplement-Supplementary_Dataset_3.xlsx-S1_Gene_sets_full_List-Unnamed_246
Caption: lines and their corresponding parental tissues against 159 published cancer gene-sets (Fig. 3d and **Supplementary Datasets 2**)
Genes (18): AGL, AKR1C1, C8orf33, CAMK1, CDH2, DENND2B, EEF1E1, FNDC5, HEG1, HIF1A, MAGEA2, MYOC, PNMA6A, PON3, RBM7, TCEA3, XPO1, ZNF652

Column: NIHMS74480-supplement-Supplementary_Dataset_2.xlsx-S1_Gene_signatures_List-Unnamed_247; NIHMS74480-supplement-Supplementary_Dataset_3.xlsx-S1_Gene_sets_full_List-Unnamed_247
Caption: lines and their corresponding parental tissues against 159 published cancer gene-sets (Fig. 3d and **Supplementary Datasets 2**)
Genes (17): ACAT1, APOC2, CCND1, DRC8, FGG, MAPRE1, MASP1, MIF4GD, MINDY3, PPM1B, RPL19, RPS6KB1, SMOC2, TMOD2, UGT2B10, VAV2, ZNF322

Column: NIHMS74480-supplement-Supplementary_Dataset_2.xlsx-S1_Gene_signatures_List-Unnamed_248; NIHMS74480-supplement-Supplementary_Dataset_3.xlsx-S1_Gene_sets_full_List-Unnamed_248
Caption: lines and their corresponding parental tissues against 159 published cancer gene-sets (Fig. 3d and **Supplementary Datasets 2**)
Genes (18): ALPL, ARMC1, ARPC1B, CD40, GTF2A1L, IPO9, LCAT, MED17, MRPS18B, OSMR, PAF1, PLAAT3, PON1, RDH5, SF3B4, STXBP6, TPRKB, ZMIZ1

Column: NIHMS74480-supplement-Supplementary_Dataset_2.xlsx-S1_Gene_signatures_List-Unnamed_249; NIHMS74480-supplement-Supplementary_Dataset_3.xlsx-S1_Gene_sets_full_List-Unnamed_249
Caption: lines and their corresponding parental tissues against 159 published cancer gene-sets (Fig. 3d and **Supplementary Datasets 2**)
Genes (16): ACP1, ADAM11, ATP6V1G1, CFHR3, CNIH4, DHODH, EHMT2, MPP1, MTHFS, NPM1, NR2F6, NUP62, RBM34, SLC25A51, UGDH, ZNF521

Column: NIHMS74480-supplement-Supplementary_Dataset_2.xlsx-S1_Gene_signatures_List-Unnamed_250; NIHMS74480-supplement-Supplementary_Dataset_3.xlsx-S1_Gene_sets_full_List-Unnamed_250
Caption: lines and their corresponding parental tissues against 159 published cancer gene-sets (Fig. 3d and **Supplementary Datasets 2**)
Genes (18): ASB1, BUB1B, CAVIN2, CDC20, HAND2, HPS6, KCNJ10, KPNA2, MFHAS1, MRPL36, OSBPL8, PELI2, PROC, RRAGD, SERPINB8, SLC6A12, TMBIM6, UXS1

Column: NIHMS74480-supplement-Supplementary_Dataset_2.xlsx-S1_Gene_signatures_List-Unnamed_251; NIHMS74480-supplement-Supplementary_Dataset_3.xlsx-S1_Gene_sets_full_List-Unnamed_251
Caption: lines and their corresponding parental tissues against 159 published cancer gene-sets (Fig. 3d and **Supplementary Datasets 2**)
Genes (18): ALOX5, APOF, CA1, CCT5, CYP2E1, DHX9, DNAJB11, ENTREP1, ETFDH, GABARAPL2, ITFG1, PNPLA4, RCAN2, SRSF6, TIMCC, TRIM32, TSHZ3, USP10

Column: NIHMS74480-supplement-Supplementary_Dataset_2.xlsx-S1_Gene_signatures_List-Unnamed_252; NIHMS74480-supplement-Supplementary_Dataset_3.xlsx-S1_Gene_sets_full_List-Unnamed_252
Caption: lines and their corresponding parental tissues against 159 published cancer gene-sets (Fig. 3d and **Supplementary Datasets 2**)
Genes (17): AWAT2, CALCRL, CDC42SE1, CSTF2, CYP2E1, CYP3A5, EZR, FAM78A, HDAC11, MGST3, NIFK, POGZ, RPL5, SLC13A4, TNIP2, VSIG2, ZNF83

Column: NIHMS74480-supplement-Supplementary_Dataset_2.xlsx-S1_Gene_signatures_List-Unnamed_253; NIHMS74480-supplement-Supplementary_Dataset_3.xlsx-S1_Gene_sets_full_List-Unnamed_253
Caption: lines and their corresponding parental tissues against 159 published cancer gene-sets (Fig. 3d and **Supplementary Datasets 2**)
Genes (17): CD163, CDCA5, ERMP1, F2R, GGH, GTSE1, HRG, HSBP1, MEA1, NAA40, NDN, PTTG1IP, SAYSD1, TACO1, TMPRSS6, TSEN15, TYR

Column: NIHMS74480-supplement-Supplementary_Dataset_2.xlsx-S1_Gene_signatures_List-Unnamed_254; NIHMS74480-supplement-Supplementary_Dataset_3.xlsx-S1_Gene_sets_full_List-Unnamed_254
Caption: lines and their corresponding parental tissues against 159 published cancer gene-sets (Fig. 3d and **Supplementary Datasets 2**)
Genes (17): ABI3BP, CXCL1, EDNRB, HOGA1, ITM2A, KLHDC4, LSG1, LYRM4, MAPRE2, PDXK, PRPS1, PXMP2, RPS6KC1, SAR1A, SCARF2, SKP2, SOX9

Column: NIHMS74480-supplement-Supplementary_Dataset_2.xlsx-S1_Gene_signatures_List-Unnamed_255; NIHMS74480-supplement-Supplementary_Dataset_3.xlsx-S1_Gene_sets_full_List-Unnamed_255
Caption: lines and their corresponding parental tissues against 159 published cancer gene-sets (Fig. 3d and **Supplementary Datasets 2**)
Genes (17): ALDOB, ASH1L, CSE1L, DGCR2, DRC11, EIF2B4, ENOPH1, FLT4, HOOK1, IL21R, KLHL8, MFAP3L, PMPCB, SERPINB2, SPART, TIMM9, ZNF511

Column: NIHMS74480-supplement-Supplementary_Dataset_2.xlsx-S1_Gene_signatures_List-Unnamed_256; NIHMS74480-supplement-Supplementary_Dataset_3.xlsx-S1_Gene_sets_full_List-Unnamed_256
Caption: lines and their corresponding parental tissues against 159 published cancer gene-sets (Fig. 3d and **Supplementary Datasets 2**)
Genes (16): CHSY1, E2F3, ENKD1, GNE, GPS1, HSD17B10, KCNK2, KCNQ5, MYCN, NSMF, PCED1A, PIK3R1, REEP6, TMSB15A, TRPC7, VBP1
